Paper: PMC13783141
Source: Rummagene, which extracts columns of genes from supplementary tables. Genes are given as human symbols even where the study used another organism, and not in the table's order.

Column: supplementary_material.pdf-0-Gene_symbol; supplementary_material.pdf-0-Gene_ID
Genes (12): DHRS9, BOLA2B, DECR2, RGPD2, SIGLEC11, CDC6, EIF3C, CASQ1, TOX2, HCAR2, XCL1, STOX1
